Paper: PMC3496343
Gene lists read by software from the paper's tables and supplementary files (Rummagene). Names were converted to human gene symbols, whatever the organism studied; row order is not kept.

Column: bts553.nxml--Gene
Caption: SNP calls, read distribution across all pools and base qualities, seven SNPs listed in **Table 2**  The SNPs identified by EB2 model after initial filteringSH2B3CLEC16APTPN22AIREIL2RA
Genes (5): AIRE, SH2B3, CLEC16A, IL2RA, PTPN22
